Paper: PMC9712459
Source: Rummagene, which extracts columns of genes from supplementary tables. Genes are given as human symbols even where the study used another organism, and not in the table's order.

Column: DataSheet_1.docx-1-Genes
Caption: using SYBR Premix Ex Taq kit (TaKaRa Biotechnology, Dalian, China) with specific primers ( **Supplementary Table 7**)  Click here for additional data file
Genes (91): ADAM8, NPL, ARHGAP30, CD53, C1QC, MS4A1, GPSM3, CD37, C1QA, COL10A1, FAM3B, SAA2, EVI2B, RARRES1, SAMSN1, LYVE1, LUM, MRC1, FCER1G, PDGFRA, TGM2, ALOX5AP, HCLS1, COL8A1, COL1A2, THBS2, MS4A6A, LRRC25, CSF1R, CYBB, AIF1, SERPINA1, LAPTM5, THEMIS2, CXCR4, ARHGAP4, CCR1, CLEC10A, VSIG4, KLK11, VNN2, MPEG1, PLEK, CD300A, MMP2, MS4A4A, C1QB, SULF1, CD1C, TYROBP, TMEM176A, SPP1, HCK, NCF4, F13A1, CHI3L1, CPXM1, SLCO2B1, SRGN, SASH3, C3AR1, IL10RA, PTAFR, FCGR2A, CD4, SPON1, DOK2, SLA, CPVL, SCG2, CD163, ARRB2, CD86, ALOX5, FOLR2, FPR3, C3, TGFBI, FCGR3A, SELPLG, COL1A1, FPR1, TMEM176B, MS4A7, CFI, LAMP5, CST7, HMOX1, NCF2, RAC2, ITGB2

Column: DataSheet_1.docx-4-Genes
Caption: using SYBR Premix Ex Taq kit (TaKaRa Biotechnology, Dalian, China) with specific primers ( **Supplementary Table 7**)  Click here for additional data file
Genes (20): COL1A2, COL10A1, LUM, PDGFRA, SULF1, SPON1, THBS2, TGM2, COL1A1, COL8A1, C1QA, MMP2, SERPINA1, C1QB, F13A1, CHI3L1, CD4, TGFBI, C1QC, ADAM8

Column: DataSheet_1.docx-5-MNC; DataSheet_1.docx-5-degree; DataSheet_1.docx-5-closeness
Caption: using SYBR Premix Ex Taq kit (TaKaRa Biotechnology, Dalian, China) with specific primers ( **Supplementary Table 7**)  Click here for additional data file
Genes (20): CCR1, C1QA, CYBB, C3AR1, CD53, CSF1R, CD4, LAPTM5, FCGR3A, FCER1G, AIF1, HCK, ITGB2, IL10RA, CD86, TYROBP, C1QC, C1QB, CD163, PLEK

Column: DataSheet_1.docx-5-MCC; DataSheet_1.docx-5-EPC
Caption: using SYBR Premix Ex Taq kit (TaKaRa Biotechnology, Dalian, China) with specific primers ( **Supplementary Table 7**)  Click here for additional data file
Genes (20): IL10RA, FCER1G, CD53, C3AR1, C1QA, C1QB, CD86, LAPTM5, CCR1, HCK, AIF1, FCGR2A, CYBB, TYROBP, ITGB2, FCGR3A, CD4, PLEK, CD163, CSF1R

Column: DataSheet_1.docx-5-radiality
Caption: using SYBR Premix Ex Taq kit (TaKaRa Biotechnology, Dalian, China) with specific primers ( **Supplementary Table 7**)  Click here for additional data file
Genes (20): CCR1, C1QA, CD53, CD163, ITGB2, C1QB, CD86, IL10RA, CD4, PLEK, FCER1G, C3AR1, CSF1R, FCGR3A, AIF1, CYBB, TYROBP, C1QC, NCF2, LAPTM5

Column: DataSheet_1.docx-6-Gene
Caption: using SYBR Premix Ex Taq kit (TaKaRa Biotechnology, Dalian, China) with specific primers ( **Supplementary Table 7**)  Click here for additional data file
Genes (18): TYROBP, LAPTM5, CCR1, AIF1, FCER1G, CD53, IL10RA, CD4, CD163, CD86, CYBB, ITGB2, FCGR3A, C3AR1, C1QA, C1QB, PLEK, CSF1R
